Paper: PMC11750448
Source: Rummagene, which extracts columns of genes from supplementary tables. Genes are given as human symbols even where the study used another organism, and not in the table's order.

Column: mmc2.xlsx-SuplTabl5-Unnamed_1
Genes (184): AASDHPPT, ABHD5, ABTB2, ACACA, ACACB, ACAD11, ACAD8, ACAD9, ACADL, ACADM, ACADS, ACADSB, ACAT1, ACE, ACHE, ACLY, ACO1, ACO2, ACOT11, ACOT2, ACOT7, ACOT9, ACOX2, ACOX3, ACP1, ACP5, ACP6, ACP7, ACSBG2, ACSF2, ACSF3, ACSL1, ACSL3, ACSL4, ACSL5, ACSL6, ACSS1, ACSS2, ACY3, ADH1B, ADH1C, ADH5, ADH6, AGXT, ALDH1A1, ALDH1A3, AOX1, APIP, ASPA, ASRGL1, ATIC, ATP6AP1, ATP8B2, BAAT, BCAT1, BCAT2, BCKDHB, BCKDK, BCO1, BRPF1, CA2, CAD, CHFR, CHIA, CLTRN, CMAS, CSAD, CTDSPL2, CYP1A1, CYP1A2, CYP26A1, CYP26B1, CYP26C1, CYP27C1, CYP2C18, CYP2C19, CYP2C8, CYP2E1, CYP2J2, CYP2S1, CYP2W1, CYP3A4, CYP3A5, CYP3A7, DBI, DCTD, DCXR, DGAT1, DHRS3, DHRS4, DHRS9, DHTKD1, ECI1, ELOVL1, ELOVL4, ELOVL6, ELOVL7, FABP1, FABP12, FABP2, FABP4, FABP5, FADS2, FADS6, FAR1, FASN, FAXDC2, FHL2, FMO1, GAD1, GAD2, GADL1, GATM, GGT7, GLCE, GRHPR, GTPBP3, HACE1, HECW2, HERC1, HERC2, HERC3, HERC4, HSD17B10, HSD17B6, HUWE1, LRTOMT, MTHFD1, MTO1, NANP, NCOA3, NDST1, NDST2, NDST3, NDST4, NDUFAB1, NUP214, NUP98, OARD1, PAICS, PIN1, PLA2G2F, PLA2G4A, PLA2G4C, PLA2G4E, PLA2G4F, PLA2G5, PLAAT3, PNPLA4, POLR1C, POLR2E, POLR2F, POLR2L, PPWD1, PRDX5, PTEN, RCHY1, RDH10, RDH11, RETSAT, RFWD3, RNGTT, SC5D, SCD, SCD5, SDR16C5, SEC13, SMARCD3, SMYD2, SMYD3, SOAT1, TICRR, TIPARP, UGT1A1, UGT1A8, UGT2A3, UGT2B15, UGT2B17, UGT2B28, UGT2B4, UHRF1, UHRF2, VAPB, ZNRF1

Column: mmc2.xlsx-SuplTabl5-Unnamed_4
Genes (163): AASDHPPT, ABHD5, ABTB2, ACACA, ACACB, ACAD11, ACAD8, ACAD9, ACADL, ACADM, ACADS, ACADSB, ACAT1, ACE, ACHE, ACLY, ACO1, ACO2, ACOT11, ACOT2, ACOT7, ACOT9, ACOX2, ACOX3, ACP1, ACP5, ACP6, ACP7, ACSF2, ACSF3, ACSL1, ACSL3, ACSL4, ACSL5, ACSL6, ACSS1, ACSS2, ACY3, ADH1B, ADH1C, ADH5, ADH6, ALDH1A1, ALDH1A3, AOX1, APIP, ASRGL1, ATIC, ATP6AP1, ATP8B2, BCAT1, BCAT2, BCKDHB, BCKDK, BCO1, BRPF1, CA2, CAD, CHFR, CLTRN, CMAS, CSAD, CTDSPL2, CYP1A1, CYP26A1, CYP26B1, CYP26C1, CYP27C1, CYP2C18, CYP2C8, CYP2E1, CYP2J2, CYP2S1, CYP2W1, CYP3A4, CYP3A5, DBI, DCTD, DCXR, DGAT1, DHRS3, DHRS4, DHRS9, DHTKD1, ECI1, ELOVL1, ELOVL4, ELOVL6, ELOVL7, FABP5, FADS2, FAR1, FASN, FAXDC2, FHL2, FMO1, GAD1, GATM, GGT7, GLCE, GRHPR, GTPBP3, HACE1, HECW2, HERC1, HERC2, HERC3, HERC4, HSD17B10, HSD17B6, HUWE1, LRRC51, MTHFD1, MTO1, NANP, NCOA3, NDST1, NDST2, NDST3, NDUFAB1, NUP214, NUP98, OARD1, PAICS, PIN1, PLA2G4A, PLA2G4C, PLA2G4E, PLA2G4F, PLAAT3, PNPLA4, POLR1C, POLR2E, POLR2F, POLR2L, PPWD1, PRDX5, PTEN, RCHY1, RDH10, RDH11, RETSAT, RFWD3, RNGTT, SC5D, SCD, SCD5, SDR16C5, SEC13, SMARCD3, SMYD2, SMYD3, SOAT1, TICRR, TIPARP, UGT1A1, UGT1A8, UGT2B17, UGT2B28, UHRF1, UHRF2, VAPB, ZNRF1

Column: mmc2.xlsx-SuplTabl5-Unnamed_5
Genes (163): AASDHPPT, ABHD5, ABTB2, ACACA, ACACB, ACAD11, ACAD8, ACAD9, ACADL, ACADM, ACADS, ACADSB, ACAT1, ACE, ACHE, ACLY, ACO1, ACO2, ACOT11, ACOT2, ACOT7, ACOT9, ACOX2, ACOX3, ACP1, ACP5, ACP6, ACP7, ACSF2, ACSF3, ACSL1, ACSL3, ACSL4, ACSL5, ACSL6, ACSS1, ACSS2, ACY3, ADH1B, ADH1C, ADH5, ADH6, ALDH1A1, ALDH1A3, AOX1, APIP, ASRGL1, ATIC, ATP6AP1, ATP8B2, BCAT1, BCAT2, BCKDHB, BCKDK, BCO1, BRPF1, CA2, CAD, CHFR, CLTRN, CMAS, CSAD, CTDSPL2, CYP1A1, CYP26A1, CYP26B1, CYP26C1, CYP27C1, CYP2C18, CYP2C8, CYP2E1, CYP2J2, CYP2S1, CYP2W1, CYP3A4, CYP3A5, DBI, DCTD, DCXR, DGAT1, DHRS3, DHRS4, DHRS9, DHTKD1, ECI1, ELOVL1, ELOVL4, ELOVL6, ELOVL7, FABP5, FADS2, FAR1, FASN, FAXDC2, FHL2, FMO1, GAD1, GATM, GGT7, GLCE, GRHPR, GTPBP3, HACE1, HECW2, HERC1, HERC2, HERC3, HERC4, HSD17B10, HSD17B6, HUWE1, LRTOMT, MTHFD1, MTO1, NANP, NCOA3, NDST1, NDST2, NDST3, NDUFAB1, NUP214, NUP98, OARD1, PAICS, PIN1, PLA2G4A, PLA2G4C, PLA2G4E, PLA2G4F, PLAAT3, PNPLA4, POLR1C, POLR2E, POLR2F, POLR2L, PPWD1, PRDX5, PTEN, RCHY1, RDH10, RDH11, RETSAT, RFWD3, RNGTT, SC5D, SCD, SCD5, SDR16C5, SEC13, SMARCD3, SMYD2, SMYD3, SOAT1, TICRR, TIPARP, UGT1A1, UGT1A8, UGT2B17, UGT2B28, UHRF1, UHRF2, VAPB, ZNRF1
